Source: Rummagene, which extracts columns of genes from supplementary tables. Genes are given as human symbols even where the study used another organism, and not in the table's order.

Genes (8): ATF4, ATF6, CASP3, CAT, DDIT3, GPX1, HSPA5, SOD2
Column: fendo-14-1123699.nxml--Gene_name
Caption: qRT-PCR to measure its expression. The primer sequences for mRNA are summed up in **Table 1**  Primers sequence used for mRNA qRT-PCRGRP78ATF4ATF6XBP1sCHOPCASP3SOD2CATGPX1P450scc3β-HSDP450c17P450aromβ-Actin

Paper: PMC9941330
